Paper: PMC8317312
Source: Rummagene, which extracts columns of genes from supplementary tables. Genes are given as human symbols even where the study used another organism, and not in the table's order.

Column: 40246_2021_346_MOESM5_ESM.docx-0-AD
Caption: be related to neurodegenerative diseases [66]; we refer to these as “neurogenes” (Supplementary Table **4**)  Additional file 5: Supplementary Table 4. List of neurogenes
Genes (17): ANG APP BST1 CELF1 CNTN1 CR1 EPHA1 GLE1 GPNMB GRN MCCC1 RAB38 SNCA SNCB TUBA4A VCP VPS35

Column: 40246_2021_346_MOESM5_ESM.docx-0-AD_1
Caption: be related to neurodegenerative diseases [66]; we refer to these as “neurogenes” (Supplementary Table **4**)  Additional file 5: Supplementary Table 4. List of neurogenes
Genes (16): ANG ATP13A2 BIN1 CHMP2B CNTN1 FERMT2 GAK GLE1 HLA-DRB5 PSEN1 RAB38 SCARB2 SIGMAR1 SIPA1L2 SNCB TUBA4A

Column: 40246_2021_346_MOESM5_ESM.docx-0-AD_2
Caption: be related to neurodegenerative diseases [66]; we refer to these as “neurogenes” (Supplementary Table **4**)  Additional file 5: Supplementary Table 4. List of neurogenes
Genes (16): ATP13A2 BIN1 CCNF CHMP2B CYP2D6 FERMT2 GAK HLA-DRB5 ITM2B PSEN1 SCARB2 SERPINI1 SIGMAR1 SIPA1L2 SOX17 TYROBP

Column: 40246_2021_346_MOESM5_ESM.docx-0-AD_3
Caption: be related to neurodegenerative diseases [66]; we refer to these as “neurogenes” (Supplementary Table **4**)  Additional file 5: Supplementary Table 4. List of neurogenes
Genes (17): ACMSD CASS4 CCDC62 CSF1R DNAJC6 EIF4G1 GBA1 HLA-DRB1 HNRNPA1 INPP5F MATR3 MS4A6A PINK1 PRKAR1B PSEN2 SOD1 VAPB

Column: 40246_2021_346_MOESM5_ESM.docx-0-AD_4
Caption: be related to neurodegenerative diseases [66]; we refer to these as “neurogenes” (Supplementary Table **4**)  Additional file 5: Supplementary Table 4. List of neurogenes
Genes (13): APOE CTSC HNRNPA2B1 IGSF9B INPP5D MS4A4E NEK1 RIT2 SORL1 STK39 SYNJ1 TAF15 TMEM106B

Column: 40246_2021_346_MOESM5_ESM.docx-0-AD_5
Caption: be related to neurodegenerative diseases [66]; we refer to these as “neurogenes” (Supplementary Table **4**)  Additional file 5: Supplementary Table 4. List of neurogenes
Genes (15): CD33 CYLD GABRB3 GBA1 GCH1 LRRK2 MEF2C NOTCH3 PTK2B SQSTM1 SREBF1 SYT11 TARDBP TREM2 UBQLN2

Column: 40246_2021_346_MOESM5_ESM.docx-0-AD_6
Caption: be related to neurodegenerative diseases [66]; we refer to these as “neurogenes” (Supplementary Table **4**)  Additional file 5: Supplementary Table 4. List of neurogenes
Genes (14): ABCA7 ATXN2 CLU DCTN1 FGF20 GIGYF2 MAPT NME8 OPTN PFN1 PLA2G6 SLC24A4 TBK1 VPS13C

Column: 40246_2021_346_MOESM5_ESM.docx-0-AD_7
Caption: be related to neurodegenerative diseases [66]; we refer to these as “neurogenes” (Supplementary Table **4**)  Additional file 5: Supplementary Table 4. List of neurogenes
Genes (12): CD2AP CHCHD10 DDRGK1 FBXO7 FUS PICALM PNPLA6 PRNP RAB29 STX1B TIA1 ZCWPW1
